Source: Rummagene, which extracts columns of genes from supplementary tables. Genes are given as human symbols even where the study used another organism, and not in the table's order.

Genes (3): EXOSC2 EXOSC9 EXOSC10
Column: 12934_2024_Article_2296.nxml--Unnamed_0

Paper: PMC10782763
